Paper: PMC3999892
Source: Rummagene, which extracts columns of genes from supplementary tables. Genes are given as human symbols even where the study used another organism, and not in the table's order.

Column: nihms539034.nxml--Gene_Name
Caption: When carefully analyzing the specific genes in the array that are increased after invasion (**Table 1**)  Genes up-regulated in invasive hMSC cells determined by microarray analysisSignificant changes in selected genes demonstrating a 1.6-fold or higher increase. The Agilent ID corresponds to the probe ID from the array, values for non-invasive and invasive hMSCs as well as their fold change (Invasive-Non-Invasive) are providedPTF1ATNFRSF21HLA-DOBTLR4ARMESP1JAG1NDRG1EZH2STAT5AHMX1KRT14NFATC3FGF12FANCAITGB1CDH6MAP3K8IGF2RRAC3NANOGTLR2SUZ12PESR2IL13RA1HIF1ANSTAT3
Genes (26): AR CDH6 ESR2 EZH2 FANCA FGF12 HIF1AN HLA-DOB HMX1 IGF2R IL13RA1 ITGB1 JAG1 KRT14 MAP3K8 MESP1 NANOG NDRG1 NFATC3 PTF1A RAC3 STAT3 STAT5A TLR2 TLR4 TNFRSF21
